Paper: PMC5874256
Gene lists read by software from the paper's tables and supplementary files (Rummagene). Names were converted to human gene symbols, whatever the organism studied; row order is not kept.

Column: 41413_2018_11_MOESM2_ESM.xlsx-Supplemental_Table_1-Unnamed_7
Caption: ChIP analyses were conducted using the ∆Ct values. All analyses were performed with Prism **7**  Supplemental_Tables.xlsx(XLSX 8434 kb)
Genes (1091): AAMDC, ABCC1, ABCC12, ABCC2, ABCG1, ABITRAM, ABL1, ABLIM1, ABRA, ABTB3, ACAA2, ACADSB, ACKR4, ACP7, ACTR3, ADAM10, ADAM12, ADAMTS12, ADAMTS6, ADAMTSL1, ADGRF1, ADTRP, AEBP2, AHR, AIM2, AIMP2, AKAP19, AKAP6, AKIRIN1, AKR1B10, AKR1B15, ALDH3B1, ALDH7A1, ALDH8A1, ALMS1, ALPL, ANGPT2, ANK1, ANKFN1, ANKH, ANKRD11, ANKRD30A, ANKRD46, ANKRD61, ANKS1A, AP1G1, AP1M2, AP1S3, AP5B1, ARAP3, AREG, ARF6, ARFGAP2, ARHGAP18, ARHGAP22, ARHGEF19, ARL6IP6, ARPP19, ARSB, ARSJ, AS3MT, ASB5, ASPH, ASXL2, ATAD3A, ATOH7, ATOX1, ATP23, ATP5MC2, ATXN7L1, AXL, B3GALNT2, B4GALNT3, BACH2, BAG5, BAG6, BCAP29, BCAR1, BCHE, BCKDHB, BCL11A, BCL2L11, BDH1, BDH2, BFSP1, BMAL2, BMP6, BMPER, BNC2, BNIP3L, BNIP5, BPGM, BPNT1, BRAP, BRIP1, BTBD16, BTBD8, BTRC, BUB3, C18orf21, C18orf54, C1GALT1, C1orf105, C1orf146, C1orf53, C3orf62, C6orf132, CAB39L, CABCOCO1, CABIN1, CACFD1, CALD1, CAMSAP2, CAP2, CAPN9, CARD10, CARD18, CARD19, CBLB, CBLC, CBR3, CCAR1, CCDC112, CCDC157, CCDC169, CCDC170, CCDC190, CCDC32, CCDC6, CCDC68, CCDC80, CCDC91, CCHCR1, CCN4, CD101, CD180, CD226, CD36, CD44, CDC42, CDC42EP3, CDCA4, CDH11, CDH2, CDK14, CDKN2B, CDRT4, CDS2, CDV3, CDYL, CELF2, CENPU, CENPV, CENPW, CEP192, CEP57, CEP68, CEP85L, CFAP54, CFAP69, CGGBP1, CHAC2, CHAF1A, CHCHD6, CHN1, CHRM3, CHST12, CIMIP6, CLDN12, CLEC18B, CLIC4, CLIC5, CLIP2, CLUH, CMKLR2, CMSS1, CNNM1, CNOT4, CNPY3, CNRIP1, CNTROB, COA1, COL12A1, COL13A1, COL14A1, COL16A1, COL5A2, COL8A1, COLEC10, COPS8, COQ10A, COQ10B, CORIN, CORO1C, COX17, COX18, CPED1, CPM, CPNE2, CRB1, CRCP, CREB5, CRLS1, CRTC3, CRYL1, CSNK1A1L, CSRNP3, CSTF2T, CTDSP2, CTDSPL2, CTNNA1, CTNNA3, CTNNAL1, CTNNB1, CTSO, CTTNBP2NL, CUBN, CUX1, CWC27, CXCL12, CXCR6, CXXC1, CXXC5, CYB5B, CYTH1, DAAM1, DAB2IP, DAD1, DAPK2, DCAF8, DCAKD, DCBLD1, DCBLD2, DCLK1, DCLK3, DCP2, DCUN1D4, DDB2, DDX1, DENND3, DESI2, DGKD, DHDDS, DHRS7, DICER1, DIPK1A, DIRAS3, DKK2, DKK3, DLX6, DMPK, DNAH3, DNAH7, DNAJC22, DNAJC30, DNAJC5B, DNM1L, DNMBP, DOCK10, DOCK4, DPY30, DSEL, DST, DUSP14, DUSP4, DUSP7, DYRK1A, DYRK1B, DYSF, E4F1, EBPL, ECI2, EDN1, EEPD1, EFCAB12, EFNA5, EFNB2, EGFR, EIF1B, ELK3, ELP1, ELP3, EML4, EN1, ENKUR, ENPP6, ENTPD6, EPAS1, EPB41, EPDR1, EPHA3, EPHA4, EPS15, ERBB4, ERLIN1, ESF1, ESPL1, ESR1, ESR2, ETV5, EVC, EXOC7, EXT1, FAAP24, FABP3, FABP7, FAM110A, FAM114A2, FAM167A, FAM171A1, FAM216B, FAM227B, FAM241A, FAM3C, FAM76B, FAM91A1, FARP1, FAT1, FBH1, FBLN7, FBXO10, FBXW10B, FEN1, FERMT1, FGD6, FGF1, FGFBP1, FGFRL1, FH, FHIP1A, FHIP2A, FIGNL1, FLNB, FLYWCH1, FMNL2, FOXC1, FOXE1, FOXK1, FOXK2, FOXL1, FSIP1, FST, FUT2, FZD1, FZD6, GAB2, GALNT10, GALNT18, GALNT5, GATD1, GBF1, GCAT, GCC2, GCNT1, GDF10, GDF6, GDNF, GFER, GKN2, GLB1, GLI3, GLIS1, GLIS3, GLRX5, GOLGA8B, GOLPH3, GPAM, GPER1, GPNMB, GPR21, GPR39, GRAMD1B, GRB10, GREM2, GRHL2, GRHL3, GRIFIN, GRIN2A, GTF3A, H2BC3, HAPLN1, HAT1, HAX1, HBS1L, HDAC2, HEBP2, HERC3, HEXB, HHAT, HHEX, HIBADH, HINT1, HIVEP2, HIVEP3, HLA-DOB, HNRNPH1, HNRNPH3, HOMER3, HOXD3, HS3ST1, HS3ST3A1, HSD17B7, HSF2BP, HSPA2, HSPA8, HSPBP1, HTR1D, HTRA4, HTT, HYCC1, IBTK, ICE1, IDE, IDO2, IFI44, IFT38, IFT52, IGSF9, IL15, IL32, IL34, ING3, INKA2, INPP1, INPP4B, INSIG1, INSIG2, INTS14, IPCEF1, IPMK, IPO8, IQCH, IQGAP1, IRAK1BP1, IRF2, IST1, ITCH, ITGA1, ITGA6, IWS1, JADE1, JAK1, JARID2, JPH3, KANK4, KCNF1, KCNJ1, KCNJ18, KCNJ6, KCNN3, KCTD1, KCTD2, KDR, KERA, KHDC4, KIAA0408, KIAA0513, KIAA1549L, KIF24, KIF26B, KIF5B, KIF6, KIFAP3, KITLG, KLF12, KLF13, KLF4, KLF6, KLF9, KLHDC8B, KLHL42, KTN1, LAMA3, LAPTM4A, LARP4B, LARP6, LBH, LDB2, LEPROT, LGALS9, LHFPL2, LHFPL6, LIFR, LIMA1, LIMD1, LIMK1, LIMS1, LIPC, LIPT2, LMO7, LPAR1, LRCH1, LRCH3, LRIG3, LRP3, LRP4, LRP5, LRP6, LRRC17, LRRC49, LRRC59, LRRN3, LSM1, LTBP1, LYRM2, LYZL1, MADD, MAEA, MAF, MAGEF1, MAGOHB, MAMDC2, MAN2A1, MANBA, MAP1B, MAP2, MAP3K4, MAPK10, MARK3, MATCAP2, MBD4, MBL2, MBOAT2, MCC, MCM5, MCM8, MCM9, ME3, MED27, MED30, MEF2A, MEF2C, MEGF10, MEPE, MET, METTL8, MFSD8, MGST3, MICA, MIMS1, MINPP1, MKLN1, MKNK2, MLIP, MOXD1, MPG, MPP7, MRFAP1L1, MRPL14, MRPL19, MRPL33, MRPS23, MRPS9, MSRB1, MTERF1, MTFMT, MTHFD2L, MTMR2, MTMR7, MTPN, MUSK, MXRA7, MYCBP2, MYO5A, MYO5C, MYO9B, MYOM1, NAA50, NALCN, NAMPT, NANS, NAP1L5, NAT2, NAV3, NBPF3, NCAM2, NCAPG2, NCEH1, NCKAP5, NCLN, NCS1, NDUFAF2, NDUFS8, NEDD1, NEDD9, NEK1, NEK8, NEK9, NELFCD, NEURL2, NFATC2, NFKB2, NGF, NHEJ1, NINJ2, NINL, NIPSNAP3A, NMBR, NME1-NME2, NOC3L, NOX4, NPSR1, NPTX1, NQO2, NR2F2, NR6A1, NRBP1, NRCAM, NREP, NRP1, NRP2, NRXN2, NRXN3, NSMAF, NTAQ1, NTN5, NUDT12, NUP210, NVL, NXT1, NYAP1, OAT, OAZ3, OCA2, OCIAD2, OGDH, OMG, OSBPL3, OSGEP, OXTR, P3H2, PALLD, PALM2AKAP2, PALMD, PAM, PAPSS1, PAQR5, PARD6B, PARP11, PARP8, PCCB, PCDH9, PCDHGC5, PCSK1, PDC, PDE11A, PDE1A, PDE4B, PDE4D, PDE7A, PDE7B, PDE8A, PDGFC, PDIA6, PDLIM1, PELI1, PELI3, PEPD, PEX14, PGAP2, PGPEP1L, PHACTR1, PHF21A, PHLDB2, PHLPP2, PICALM, PIERCE2, PIK3IP1, PIK3R1, PIP4K2A, PKN2, PKP1, PLAC9, PLB1, PLCB4, PLCL2, PLEKHA5, PLEKHA6, PLEKHG3, PLEKHM2, PLEKHM3, PLK1, PLK2, PLPP3, PLPP5, PLSCR4, PMEPA1, PNOC, POLR2H, POLR3B, POLR3K, POP1, POU2F1, PPP1R15A, PPP1R3G, PPP2R3A, PRDM2, PRDM6, PRELID2, PREP, PRICKLE2, PRKAB2, PRKAG2, PROX1, PRP4K, PRPF4, PRR13, PRR16, PRR3, PRSS23, PRTFDC1, PRUNE2, PSAT1, PSD4, PSEN2, PSMD12, PSORS1C1, PTGDR, PTK2, PTPN23, PTPRC, PTPRE, PTPRG, PTPRM, PTPRO, PUM3, PUS7, PYGL, RAB14, RAB27A, RAB31, RAB32, RAI14, RALGDS, RANBP3L, RANBP6, RASA1, RASGRF1, RASSF3, RASSF8, RBMS3, RBPMS, RCAN1, RCOR1, RCSD1, RECK, RERE, RGS12, RGS17, RHBDD1, RHOB, RHOG, RIF1, RINT1, RIPK2, RIT1, RMDN2, RMI1, RNF13, RNF14, RNF150, RNF152, RNF166, RNF6, ROBO1, ROBO3, RP1, RPEL1, RPL30, RPL37A, RPP30, RPRD1B, RPS14, RPS28, RRP8, RSPO3, RSU1, RTKN2, RTN2, RTN4, RUNX3, RUVBL1, RUVBL2, RXFP2, RYK, S100A10, SAMD12, SAMD4A, SAP18, SAPCD1, SART3, SATB2, SAXO6, SBF2, SCGB1A1, SCMH1, SCML4, SCN1A, SCN3B, SDC2, SDCBP2, SDHC, SEC14L2, SEC31A, SELENOW, SEMA3A, SEMA3C, SENP2, SERBP1, SERINC2, SERPINA9, SERPINB8, SERPINE2, SERPINH1, SESN1, SESN2, SETBP1, SETDB2-PHF11, SF3B3, SFN, SFRP4, SFTPB, SFXN2, SFXN3, SGIP1, SGK1, SH2B2, SH3TC2, SHB, SHC4, SHF, SHOC1, SIM1, SIPA1L3, SIRAL2, SIRT3, SLAIN2, SLC16A7, SLC1A2, SLC25A12, SLC25A36, SLC25A45, SLC28A3, SLC2A1, SLC30A3, SLC40A1, SLC44A1, SLC45A4, SLC46A3, SLC4A4, SLC6A6, SLC7A6OS, SLC9A1, SLU7, SMAGP, SMARCAL1, SMG6, SMIM43, SMKR1, SMLR1, SMNDC1, SMPD2, SMUG1, SMYD3, SNIP1, SNTN, SNX11, SNX18, SNX25, SNX29, SNX6, SNX9, SOCS5, SOWAHB, SOX13, SPAG17, SPAG9, SPATA13, SPATA31C2, SPATC1, SPATS2L, SPDEF, SPECC1, SPEN, SPG7, SPIRE1, SPSB4, SPTBN1, SPTBN4, SRGAP1, SRRM1, SRSF4, SSH2, SSR3, SST, ST7, ST8SIA1, STAC, STAG1, STARD13, STAT3, STAT5A, STC1, STEAP1, STEAP2, STH, STOM, SUN2, SUSD2, SUSD5, SVIL, SYNDIG1, SYNE1, SYNM, SYT16, SYT17, SYTL3, TAB2, TAF3, TANK, TARS1, TAX1BP1, TBC1D1, TBC1D16, TBC1D31, TBC1D9, TBPL1, TBX3, TBX4, TBXAS1, TCF23, TCIRG1, TCP11L2, TECPR1, TEF, TENM3, TENT5C, TEX261, TFAM, TFEC, TGFB1I1, TGFBR1, TGFBR3, TGFBRAP1, TGM2, TGS1, THEMIS, THY1, TICAM1, TIGD2, TIGD6, TIMM17A, TIMP4, TJP2, TLK1, TLL1, TM4SF4, TMCO5A, TMEM116, TMEM141, TMEM144, TMEM167A, TMEM181, TMEM184B, TMEM200A, TMEM218, TMEM243, TMEM245, TMEM248, TMEM254, TMEM263, TMEM44, TMEM53, TMEM64, TMEM68, TMEM69, TMEM72, TMOD3, TMTC4, TMX3, TMX4, TNFRSF10D, TNFRSF11B, TNFRSF17, TNFRSF19, TNFRSF21, TNFSF8, TNIK, TNS3, TOX, TOX2, TP53INP2, TPD52L1, TPRKB, TRAF3IP2, TRAK1, TRIB1, TRIL, TRIM45, TRIM69, TRIM8, TRMO, TRMT1, TRPC4AP, TRPS1, TSHR, TSPAN2, TSPYL5, TTC27, TTC28, TTC29, TTC7B, TTLL11, TTLL5, TUBGCP5, TUT7, TWIST1, TWSG1, TXNDC2, UAP1, UBAC2, UBASH3B, UBE2B, UBE2D3, UBE2E2, UBE2G1, UBE2Q2, UCHL1, UFM1, UGDH, UGT1A6, UGT2A3, ULK4, UNKL, USB1, USP31, USP6NL, UST, VGLL4, VIT, VPS50, VRK2, VWA5B1, WDFY1, WDR38, WDR75, WEE1, WFIKKN2, WHAMM, WNT11, XCR1, XPO1, XRRA1, YIPF4, YY1AP1, ZBTB20, ZBTB38, ZC3H15, ZC3H7A, ZCCHC2, ZCCHC7, ZDHHC7, ZFAND2A, ZFP36L1, ZFP41, ZNF215, ZNF217, ZNF23, ZNF268, ZNF280D, ZNF283, ZNF331, ZNF343, ZNF366, ZNF436, ZNF445, ZNF469, ZNF511, ZNF593, ZNF611, ZNF618, ZNF622, ZNF684, ZNF750, ZNF765, ZNF768, ZNF77, ZNF821, ZNRF4, ZSCAN30, ZSWIM7

Column: 41413_2018_11_MOESM2_ESM.xlsx-Supplemental_Table_1-Unnamed_15
Caption: ChIP analyses were conducted using the ∆Ct values. All analyses were performed with Prism **7**  Supplemental_Tables.xlsx(XLSX 8434 kb)
Genes (1076): AAGAB, ABCA1, ABCC1, ABCG1, ABHD18, ABHD2, ABTB1, ACTL7B, ADA2, ADAM8, ADAR, ADCY3, ADGRE1, ADGRF1, ADORA2A, AGER, AGR3, AGTPBP1, AHR, AK4, AKAP13, AKIRIN2, AKNA, ALAS1, ALCAM, ALDH2, ALKBH1, ALPP, AMHR2, ANGPT1, ANGPT4, ANK1, ANK3, ANKLE1, ANKRD22, ANKRD44, ANKRD62, ANXA2R, AP3S2, AP4E1, APBB1IP, APOBEC3B, APP, ARHGAP1, ARHGAP12, ARHGAP18, ARHGAP22, ARHGAP25, ARHGAP26, ARHGDIB, ARHGEF10, ARHGEF10L, ARL14EP, ARL4A, ARL4C, ARL6IP6, ARMH3, ASAP1, ASAP2, ASGR2, ASRGL1, ATF7, ATF7IP, ATG16L1, ATL3, ATP11B, ATP13A3, ATP6V0D2, ATP6V1E2, ATP8B3, ATP8B4, ATXN7, AXIN1, B3GALNT2, BABAM1, BABAM2, BACH2, BAG4, BAX, BBS7, BCL11A, BCL11B, BDP1, BET1L, BLTP3A, BNIP3L, BOD1, BORCS5, BPI, BRD1, BRIP1, BST2, BTN3A2, BTRC, C10orf71, C18orf54, C19orf84, C1orf53, C2orf81, C3AR1, C5, C6orf15, C9orf72, CABIN1, CACNA1E, CALHM1, CALHM6, CAMK2D, CAPN14, CAPN2, CAPN8, CAPZB, CARD11, CARS2, CASP1, CASP5, CASTOR1, CAT, CCDC146, CCDC15, CCDC32, CCDC69, CCDC88C, CCNI, CCNT1, CCR1, CCR2, CD180, CD244, CD44, CD47, CD69, CD74, CD9, CD93, CDA, CDC14A, CDC25B, CDC42, CDC42EP3, CDCA5, CDK10, CDK19, CDK3, CDYL, CEACAM21, CEBPA, CEBPZ, CELF2, CEMIP2, CEP89, CERS2, CETP, CFAP126, CFAP20DC, CFDP1, CFLAR, CGGBP1, CHST15, CHSY1, CIBAR2, CIITA, CKAP2L, CKAP4, CLASRP, CLDN1, CLDN10, CLEC1A, CLIC4, CLK3, CLPB, CMIP, CNOT2, CNPY3, COA1, COL23A1, COL9A2, COLGALT1, COMMD10, COPA, COPG1, COPS7A, COQ10A, COQ2, CORO1C, COX16, COX5B, CPEB3, CPED1, CPNE5, CPSF2, CRACR2A, CRB1, CRCP, CRCT1, CREB1, CREB5, CREG1, CRIM1, CSF1R, CSGALNACT1, CSRP1, CST3, CST9, CSTA, CSTF3, CSTPP1, CTNNA3, CTNNAL1, CTSB, CTSD, CTSK, CTSL, CTTNBP2NL, CWC15, CXCL5, CXXC5, CYB5D2, CYP17A1, CYP1B1, CYP2S1, CYREN, CYRIA, CYRIB, DAAM1, DAGLB, DAPK1, DAXX, DBI, DCANP1, DCDC1, DCLRE1B, DCUN1D4, DDIT4, DDN, DDRGK1, DDX60L, DEFB1, DEFB136, DENND3, DGKB, DHDDS, DHRS7, DHX16, DIPK1A, DISC1, DMWD, DMXL2, DNAAF19, DNAAF9, DNAJA1, DNAJC5B, DNAJC6, DNAL4, DNMT3A, DOCK10, DOCK4, DOCK9, DOK1, DPP4, DPY30, DTNBP1, DUSP11, DUSP5, DYNC1H1, EAF1, EBF2, EDEM1, EEA1, EEFSEC, EEIG2, EFNA3, EFR3A, EID2, EIF2B2, EIF3D, EIF3E, EIF3K, EIF4E, ELL, ELP2, EMP3, ENG, ENKUR, ENPP6, EPAS1, EPB41, EPB41L3, ERCC4, ERCC8, ERO1B, ERP27, ETFBKMT, ETNK1, EVI2B, EVI5L, F13A1, F2RL1, FABP7, FAM107B, FAM110A, FAM120AOS, FAM167A, FAM20A, FAM53B, FAM81A, FAR2, FBP1, FBXL3, FBXO48, FBXW11, FCAR, FCER1A, FCGRT, FCN1, FEM1C, FGD4, FGL2, FIP1L1, FLNB, FLRT2, FLVCR2, FMNL2, FOS, FOXJ2, FOXO3, FOXP1, FPR1, FPR3, FRMD3, FSD1L, FURIN, FYN, GADD45A, GADL1, GAK, GALM, GALNTL5, GAS7, GBGT1, GCC2, GDE1, GGA2, GGTA1, GHSR, GIMAP4, GJC1, GLS, GLUL, GM2A, GMFG, GNAQ, GNAS, GNB1, GNLY, GOLGA7, GPATCH11, GPATCH2L, GPBP1, GPCPD1, GPR107, GPR132, GPR141, GPR146, GPR22, GPR35, GPR65, GPRIN3, GPSM3, GPX1, GRN, GSN, GTF3C6, H2AC16, H2BC13, HACD4, HAPLN1, HAVCR2, HCST, HDGF, HEATR3, HEBP1, HEBP2, HERC1, HERC3, HHLA2, HIVEP2, HIVEP3, HLA-C, HLA-DMA, HLA-DMB, HLA-DOA, HLA-DOB, HLA-DQA1, HLA-DRA, HMBOX1, HNRNPA2B1, HNRNPA3, HNRNPH1, HOMER3, HP1BP3, HPCAL1, HPGD, HRH1, HRH2, HTRA3, HTRA4, IBSP, ID1, ID2, IDO2, IER5, IFITM2, IFNGR1, IFNGR2, IFRD1, IFT38, IGF2R, IL10, IL10RA, IL10RB, IL12A, IL12RB1, IL18RAP, IL19, IL1R1, IL1RAP, IL21R, IL4I1, IL4R, ILDR1, INCENP, INHBA, INPP4B, INPP5D, INSIG2, INSM1, IPCEF1, IRAG2, IREB2, IRF1, IRF2, IRF5, ITGA9, ITGAX, ITGB2, ITM2B, ITPKB, ITSN2, JADE1, JAK2, JAML, JARID2, KANK1, KANSL1, KCNE3, KCNJ6, KCNK17, KCNMB1, KDM3B, KHDC4, KIAA0513, KIAA1191, KIDINS220, KIF16B, KIF18B, KIFAP3, KLF15, KLF4, KLF9, KLHDC7B, KLHL26, KPNA1, KRABD3, KRAS, KRT36, KRT80, L3MBTL4, LARP7, LAX1, LBR, LCP2, LDLRAD4, LGALS7, LHFPL2, LIG1, LILRA3, LIMD1, LIMS1, LMO2, LMO4, LMTK2, LONP2, LOXHD1, LPAR1, LPAR3, LPIN2, LRCH1, LRCH3, LRP3, LRRC20, LRRC25, LRRC58, LRRC8C, LRRC8D, LSM4, LSP1, LST1, LYVE1, LYZL2, LZIC, MACROH2A2, MAF, MAFB, MAGEF1, MAGOHB, MAMDC2, MAMSTR, MAN1A1, MAP10, MAP1LC3B2, MAP2K3, MAP3K1, MAP3K7, MAPK13, MAPK9, MAPRE2, MATCAP2, MBD2, MBOAT1, MCM3AP, MCTP1, MDFIC, ME2, MEF2C, MEF2D, MEMO1, MEPE, METTL17, METTL21A, MGAT4A, MICA, MICAL2, MIS18BP1, MKRN2, MLKL, MMP2, MOCS3, MOGS, MPEG1, MPHOSPH10, MPP7, MPZL1, MRPL27, MRPL51, MRPL53, MRPS15, MRPS9, MS4A6E, MSH6, MTFR1, MTIF3, MTMR2, MTMR3, MTMR4, MTURN, MXI1, MYG1, MYLK4, MYO18A, MYO5A, MYOM1, N4BP1, NAMPT, NCAM2, NCAPG2, NCF2, NCF4, NCKAP5L, NCLN, NDUFAB1, NDUFAF2, NDUFB1, NEDD9, NEK9, NFAM1, NFATC1, NFATC2, NFE2L1, NHSL1, NIBAN1, NLRC5, NLRP6, NOA1, NOD1, NPC1, NPEPL1, NPW, NR1H3, NRG2, NRP2, NSRP1, NTM, NTPCR, NTSR1, NUP210, NUP35, NUP43, NVL, OAS1, OGDH, OLFM4, OMA1, OPRM1, OR10AD1, OSBPL5, OSCP1, OSM, OXTR, P2RX1, P2RX4, PAAF1, PACRG, PACSIN2, PALLD, PAPOLA, PAPOLG, PAPSS1, PAPSS2, PARL, PARP15, PARP8, PCDH12, PCM1, PCMTD1, PCSK1, PCSK6, PDE1B, PDE4B, PDE6H, PDGFC, PDIK1L, PEF1, PER1, PFAS, PFN1, PGM2, PGP, PHB1, PHF11, PHF19, PHF20, PHYKPL, PIK3CG, PIK3IP1, PIP4K2A, PITPNA, PKIA, PLA2G4F, PLAAT2, PLB1, PLCB2, PLCG2, PLCL2, PLEC, PLK2, PLPP6, PLXDC1, PLXDC2, PLXNC1, PNO1, PNPO, POLB, POLI, POLR3K, POR, POU2AF2, PPIF, PPIL6, PPP1CB, PPP1R14C, PPP1R17, PPP2R5C, PPP3R1, PPT1, PRDM1, PRDM7, PREX1, PRKAA1, PRKAB1, PRKACG, PRKCB, PRKCE, PRKD3, PRLR, PRPF40A, PRR5L, PRRC2A, PRRC2C, PSMA6, PSMD3, PSME3IP1, PSPH, PTGER4, PTGS2, PTP4A2, PTPN1, PTPRC, PTTG1IP, PYGB, PYGL, QKI, QNG1, QTMAN, R3HDM2, RAB27A, RAB31, RAB37, RAB7A, RABGEF1, RAD51B, RAP2A, RASGEF1B, RASGRP3, RASSF3, RASSF5, RAVER2, RBM7, RBMS1, RBMS3, RBPJ, RBPMS, RCHY1, RCSD1, RELL1, RERGL, RETN, RETREG1, REXO1, RFLNA, RFX3, RGCC, RHOG, RIF1, RIN2, RINT1, RIOK1, RIPK2, RIPK4, RIPOR2, RMC1, RMDN2, RMND1, RNASE1, RNASE4, RND2, RNF13, RNF14, RNF145, RNF181, RNF19B, RNF217, RNF24, RNF4, RNF44, ROPN1L, RPL30, RPL37A, RPRD1A, RPRD2, RPS3, RPS6KA1, RSPH1, RTCB, RTF2, RTN4, RUNDC1, RUNX1, RXRA, S100A10, S100Z, SACM1L, SAMD10, SAMHD1, SARDH, SC5D, SCG2, SCIMP, SCMH1, SCML4, SCPEP1, SDC2, SDHB, SEC23IP, SEMA4B, SEMA4D, SERINC1, SERPINF1, SERPINH1, SERTAD2, SETD9, SF1, SF3B1, SFT2D1, SH2B2, SH2D3C, SH3BGRL3, SH3TC2, SHKBP1, SHPRH, SIAH1, SIGLEC10, SIGLEC14, SIGLEC15, SIRPB2, SIRPG, SIRT6, SKI, SLA, SLC16A7, SLC25A12, SLC25A19, SLC25A32, SLC25A37, SLC25A46, SLC2A3, SLC30A1, SLC36A4, SLC37A3, SLC37A4, SLC39A1, SLC40A1, SLC43A2, SLC43A3, SLC46A3, SLC4A11, SLC6A12, SLC8B1, SLC9A1, SLC9A9, SLCO3A1, SLFN11, SLFN13, SLFNL1, SLX4, SMAD3, SMAGP, SMG6, SMPD3, SMUG1, SNRNP70, SNRPA, SNRPA1, SNTN, SNX11, SNX9, SORCS1, SORT1, SPATA13, SPECC1, SPRY1, SPTBN1, SPTLC2, SPTLC3, SRC, SRGN, SRP19, SSH1, SSH2, SSPN, ST18, ST3GAL1, ST3GAL2, ST6GAL1, STEAP1, STK11, STK24, STK32C, STK40, STMN1, STOML1, STRA8, SUFU, SULF1, SULF2, SUPT3H, SUSD1, SUSD2, SUV39H2, SYCP2L, SYK, SYNJ2, SYNPO2, SYTL3, TAF1D, TAF2, TAP2, TAPBP, TAS2R41, TAX1BP1, TBC1D1, TBC1D14, TBC1D2B, TBKBP1, TBX3, TCF19, TCP11, TCTA, TEC, TEKT2, TENT5A, TESC, TEX261, TFAM, TFEB, TGFBR2, TGFBR3, TGIF1, TGS1, THAP10, THAP12, THEM4, THRAP3, THUMPD3, THY1, TIFA, TIMM17A, TJP3, TLE3, TLK1, TLR10, TLR6, TM4SF5, TM9SF4, TMED3, TMEM101, TMEM128, TMEM140, TMEM170B, TMEM178B, TMEM218, TMEM243, TMEM258, TMEM273, TMEM38B, TMEM39A, TMEM52B, TMEM61, TMEM8B, TMOD2, TMOD3, TNF, TNFRSF21, TNFSF10, TNFSF11, TNIK, TNPO1, TNPO3, TNS3, TOB1, TOMM40, TOX2, TPRKB, TRAF1, TRAF3, TRAIP, TRANK1, TREH, TREM1, TREML2, TRERF1, TRIM14, TRIM69, TRIM8, TRIOBP, TRMO, TRMT11, TRPS1, TRPV4, TRPV5, TSPAN14, TSPYL6, TTC13, TTC32, TUG1, TULP4, TXK, TXLNB, UBAC1, UBAP1, UBE2D3, UBE2R2, UBXN4, UCK1, ULK2, ULK4, UMODL1, UNKL, UQCR10, USF3, USP10, USP18, USP53, USP8, UST, UTP23, VAV3, VEGFA, VPS50, VPS53, VPS8, VRK2, WBP1L, WDFY2, WDFY4, WDR1, WDR24, WDR5B, WDR74, WDTC1, WHAMM, WHRN, WLS, WNT11, XBP1, XCR1, XKR9, XYLT1, YPEL4, YTHDC1, YWHAG, YWHAQ, ZAR1, ZBTB14, ZBTB4, ZBTB7B, ZC3H15, ZC3H3, ZC3HAV1, ZC3HC1, ZCCHC2, ZCCHC7, ZCCHC8, ZDHHC19, ZDHHC6, ZFAND3, ZFAT, ZFHX3, ZFP36L1, ZFP90, ZKSCAN4, ZKSCAN5, ZMIZ1, ZNF165, ZNF189, ZNF211, ZNF23, ZNF230, ZNF268, ZNF276, ZNF432, ZNF438, ZNF593, ZNF610, ZNF648, ZNF696, ZNF710, ZNF766, ZNF790, ZNF83, ZPBP, ZRANB1, ZRANB3, ZSCAN30, ZSWIM1, ZXDC
